Source: Rummagene, which extracts columns of genes from supplementary tables. Genes are given as human symbols even where the study used another organism, and not in the table's order.

Genes (1572): AATF, ABAT, ABCB10, ABCB4, ABCB8, ABCE1, ABCF3, ABHD13, ABHD4, ABHD5, ABI1, ABL2, ABRAXAS2, ABT1, ACAA2, ACAD11, ACAD8, ACADSB, ACHE, ACP1, ACP2, ACSBG1, ACSL5, ACSS1, ACTG2, ACTN1, ACTR3, ACTR6, ACTR8, ACY3, ADAM2, ADH5, ADI1, ADK, ADSS1, AEBP1, AFAP1L2, AGGF1, AGO3, AGPAT4, AIMP2, AIP, AK3, ALAS1, ALB, ALDH2, ALG11, ALG3, ALG8, ALKBH3, ALOX5AP, ANAPC10, ANKRD44, ANXA6, ANXA7, ANXA9, AP2M1, AP3M1, AP3S2, AP4B1, AP5M1, APBA3, APIP, APLF, APLP2, APMAP, APOL6, APOLD1, APOO, APOOL, APPL2, APTX, AQP7, ARAF, ARCN1, AREG, ARF4, ARFGAP3, ARHGAP1, ARHGAP12, ARHGEF39, ARID4A, ARID4B, ARID5B, ARL1, ARL15, ARL16, ARL8A, ARL8B, ARMC1, ARPC5, ARPIN, ARRDC3, ARSB, AS3MT, ASB1, ASB3, ASB4, ASF1A, ASNS, ASNSD1, ATAD1, ATF2, ATF3, ATF6, ATF7, ATG101, ATG12, ATG14, ATG3, ATG5, ATG9B, ATL2, ATOSA, ATP11B, ATP1A2, ATP1B3, ATP2A1, ATP2B4, ATP5F1A, ATP5F1B, ATP5F1C, ATP5MC1, ATP5MC3, ATP5PB, ATP6AP1, ATPAF1, ATXN10, ATXN7L1, AUH, AURKA, AWAT2, B3GNT9, B4GALT6, BAG2, BAG3, BAIAP2, BBS4, BBS9, BBX, BCAS2, BCAS3, BCCIP, BCKDK, BCL2L2, BCLAF1, BCO2, BCOR, BCS1L, BDH1, BDP1, BECN1, BEND4, BET1, BIN3, BIRC3, BLOC1S6, BLVRA, BLZF1, BMPR2, BMX, BPNT1, BRF2, BRMS1, BROX, BRWD3, BTF3L4, BTRC, BUD31, BZW1, C1D, C1RL, C4A, CAB39L, CALHM2, CALHM5, CALM2, CALU, CAMK2D, CAMKK1, CAMLG, CANX, CAPZA1, CARD6, CASP7, CATSPERZ, CAVIN2, CBR3, CBX8, CCBE1, CCDC116, CCDC126, CCDC14, CCDC25, CCDC32, CCDC38, CCDC66, CCDC73, CCDC82, CCDC91, CCN2, CCNA2, CCNB3, CCNG1, CCNH, CCR7, CCS, CCT2, CCT5, CCT6A, CCZ1, CD164, CD300LF, CD320, CDC123, CDC14B, CDC40, CDC42, CDC42EP3, CDC5L, CDCA5, CDH26, CDIPT, CDK5R1, CDKAL1, CDKL5, CDKN2C, CDO1, CDR2, CENPE, CENPI, CENPL, CENPO, CENPP, CEP20, CEP43, CEPT1, CERK, CERKL, CERS2, CFAP36, CFAP91, CGRRF1, CHAC2, CHCHD4, CHD2, CHEK2, CHIC1, CHID1, CHM, CHMP5, CHRDL2, CIAO1, CINP, CISH, CKAP2L, CLCC1, CLCN7, CLDN15, CLDND1, CLEC14A, CLK1, CLK4, CLOCK, CLP1, CLPX, CLTA, CMPK1, CNBD2, CNEP1R1, CNOT4, CNOT6L, CNOT8, CNR1, COA7, COG6, COL12A1, COL4A2, COL8A2, COLGALT1, COMMD8, COMMD9, COPB1, COPB2, COPE, COPS2, COPS3, COPS4, COPS5, COQ10B, COQ3, COQ7, COX15, CP, CPTP, CRAMP1, CRAT, CRBN, CREB3L2, CREG1, CREM, CRLF1, CRNKL1, CRYZ, CSE1L, CTBP2, CTDSPL2, CTF1, CTNNA1, CTRL, CTSA, CUL2, CUL4B, CWC27, CXCL1, CXCL12, CYB5D2, CYCS, CYP1A1, CYP27A1, CYP39A1, DAP3, DARS1, DARS2, DBT, DCAF13, DCTN5, DCUN1D1, DDIAS, DDIT3, DDX20, DDX5, DDX52, DECR1, DEF8, DENND4C, DEPDC1, DERA, DESI2, DFFA, DHFR, DHRS1, DHRS3, DIMT1, DIP2A, DLD, DLEC1, DLGAP5, DMAC1, DMAC2L, DNAAF10, DNAJA1, DNAJA3, DNAJB1, DNAJB9, DNAJC12, DNAJC17, DNAJC8, DNM1L, DNM3, DNMT3A, DNPEP, DNTTIP2, DOHH, DOK3, DPEP1, DPH5, DPH6, DPH7, DPM1, DPM2, DPYD, DSCC1, DTWD2, DUOX1, DUSP1, DUSP16, DUSP9, E2F8, EBP, ECI1, ECSIT, ECT2, EDA, EEA1, EED, EEF1A1, EFEMP2, EIF2A, EIF2AK2, EIF2B1, EIF2B3, EIF2D, EIF3A, EIF3E, EIF3I, EIF3M, EIF4A1, EIF4A2, EIF4E, ELOA, ELP5, EMC3, EMC4, EME2, EMG1, ENKUR, ENOPH1, ENPP2, ENY2, EOGT, EPC2, ERCC3, ERCC6L, ERI2, ERLIN2, ESF1, ESRRG, ETF1, ETFB, ETFBKMT, ETV1, EVI5, EVI5L, EXOSC1, EXOSC9, EYA3, F7, F8, FAAP24, FAHD1, FAHD2A, FAM151B, FAM184B, FAM185A, FAM229B, FAM3C, FAM76B, FAM89A, FANCL, FAR1, FARSB, FASTKD2, FASTKD3, FASTKD5, FBH1, FBN1, FBXO28, FBXO3, FBXO30, FBXO33, FBXO34, FBXO9, FDXACB1, FER, FERMT3, FHOD1, FILIP1L, FITM1, FKBP7, FKBPL, FLCN, FLNB, FNDC9, FOXF1, FRG1, FTSJ3, FUCA1, FUNDC1, FXR1, FXYD3, FYCO1, FYRD1, FYTTD1, FZD1, G3BP2, G6PC3, GAA, GABPB2, GABRA2, GADD45G, GADD45GIP1, GALK1, GALK2, GATD1, GCDH, GDAP2, GDI2, GFPT1, GFUS, GGA2, GGPS1, GIGYF2, GIN1, GINS4, GIT2, GJA1, GJC3, GLOD4, GLUD1, GMPS, GNAI3, GNG11, GNG12, GNL2, GNL3, GNPNAT1, GNS, GOLGA1, GOLPH3L, GOSR1, GOT1L1, GPBP1, GPCPD1, GPD1, GPD1L, GPER1, GPN3, GPR107, GPR137B, GPR176, GPR183, GPR34, GPR68, GPR75, GPSM3, GPX1, GRAMD2B, GSTK1, GSTO1, GTF2B, GTF2F2, GTF2H2, GTF3C3, GTPBP10, GTPBP3, GTPBP4, GTPBP8, GUCD1, H2AC1, H2AZ1, H2BC21, H3-3B, HADHB, HAGHL, HAND2, HARS2, HAT1, HAUS2, HAUS3, HAUS7, HAX1, HDAC1, HDAC8, HDDC2, HDX, HECW2, HEPACAM2, HERPUD1, HES6, HEXIM1, HFE, HHIPL2, HIBADH, HIBCH, HIF1A, HIPK4, HM13, HMBS, HMGB2, HMGCL, HMGN5, HMMR, HNRNPF, HOPX, HPRT1, HSD17B12, HSP90AA1, HSPA13, HSPA14, HSPA1A, HSPA1B, HSPA8, HSPA9, HSPB6, HTRA3, HYAL1, HYLS1, ICOSLG, IDH1, IDH3B, IDH3G, IDI1, IDUA, IFIT2, IFITM5, IFNGR1, IFT38, IFT46, IGBP1, IGF1, IKBIP, IL16, IL1RAP, IL6ST, IMMP2L, IMMT, IMP3, IMP4, IMPA1, INO80C, INPP5B, INPP5K, INTS12, INTS4, INTS6, INTS9, INVS, IRAK2, IRAK4, IRF2, IRF3, IST1, ITFG1, ITGA11, ITGAV, ITGB1, ITGB1BP1, ITPR1, ITPRIPL2, JAK3, JRKL, KBTBD3, KCNA3, KCNQ5, KCTD14, KDM5A, KDM6B, KIDINS220, KIF11, KIF23, KIZ, KLF1, KLF14, KLHL20, KLHL22, KLHL23, KLHL36, KRR1, KYAT1, KYAT3, L2HGDH, LAMP2, LAMP3, LAMTOR3, LANCL2, LAPTM4A, LARP4, LARS1, LAS1L, LAT, LBH, LCOR, LEPROT, LETM2, LGALSL, LGR6, LIFR, LIN52, LIN7C, LIPA, LIPE, LMAN1, LMAN2, LMBR1, LOX, LOXL1, LPAR1, LPGAT1, LRBA, LRIF1, LRR1, LRRC20, LRRC40, LRRC57, LRRC71, LRRCC1, LRRK2, LTBP3, LTV1, LUC7L2, LYN, LYPLA1, LYSMD1, LYSMD3, MAB21L3, MAD2L1, MAD2L1BP, MAK16, MAN1A2, MANSC4, MAOA, MAP1LC3B, MAP4K5, MAPK9, MAT2A, MAT2B, MAVS, MBD2, MBNL2, MBNL3, MBOAT2, MBOAT7, MBTD1, MCCC1, MCFD2, MCRIP2, MCTS1, MCU, MDFIC, MDH1, MDH1B, MDH2, MDM2, MED28, MED6, MED7, MEI4, MELK, MESD, METTL15, METTL17, METTL24, METTL6, MFAP3, MFF, MFSD11, MGLL, MGMT, MIA, MICOS10, MICU1, MILR1, MINDY1, MINDY3, MIOS, MIPEP, MIS18A, MKI67, MLH1, MLLT6, MLX, MMACHC, MMADHC, MME, MMEL1, MMP19, MMP21, MNAT1, MOB4, MOCS2, MON1A, MORF4L1, MORN1, MOSMO, MOSPD1, MOSPD3, MPC1, MPC2, MPEG1, MPHOSPH10, MPHOSPH6, MPI, MPZL1, MREG, MRI1, MRM2, MRPL1, MRPL13, MRPL18, MRPL2, MRPL22, MRPL30, MRPL34, MRPL39, MRPL41, MRPL42, MRPL44, MRPL46, MRPL47, MRPL48, MRPL49, MRPL50, MRPL9, MRPS18A, MRPS34, MSANTD4, MSL3, MSMO1, MSRB1, MSRB2, MTCP1, MTERF2, MTERF4, MTF2, MTFP1, MTFR1, MTFR2, MTG2, MTIF2, MTO1, MTPAP, MTREX, MTX1, MTX2, MXD3, MXI1, MXRA8, MYBL1, MYBL2, MYF6, MYL12A, MYO7A, MYOZ1, N4BP2L1, NAA25, NAALAD2, NAB1, NAGPA, NANOS3, NAPB, NARS1, NARS2, NCAPG, NCAPH2, NDC80, NDEL1, NDFIP1, NDRG4, NDUFA10, NDUFA12, NDUFA9, NDUFAF1, NDUFAF4, NDUFAF7, NDUFS1, NDUFS2, NDUFS3, NECAP1, NECAP2, NEIL3, NEK7, NEK8, NEMF, NF1, NFE2, NFKBIA, NHLRC1, NICN1, NID1, NIFK, NIN, NIP7, NIPA2, NIPBL, NIPSNAP2, NKAIN3, NLN, NMB, NME6, NME7, NMT1, NOL12, NOL8, NOP56, NOP58, NPM1, NPRL2, NQO2, NR1D1, NR1D2, NRARP, NRN1L, NSA2, NSDHL, NSF, NSMCE2, NSUN4, NTAQ1, NTRK1, NUBP2, NUDCD1, NUDCD2, NUDT13, NUDT16L1, NUDT19, NUDT5, NUF2, NUFIP2, NUGGC, NUP107, NUP35, NUS1, NXT2, ODAD3, OGG1, OMG, OPTC, ORC1, ORC4, ORC5, ORC6, OSBPL3, OSER1, OTUD6B, P2RY14, P4HA1, PA2G4, PACRGL, PACSIN2, PACSIN3, PAF1, PAFAH1B1, PAFAH2, PAG1, PAICS, PANX3, PAOX, PAQR3, PAQR7, PARM1, PARVB, PARVG, PBDC1, PBX1, PCCB, PCDH11X, PCGF1, PCGF6, PCNA, PCNX4, PCSK5, PCSK7, PDCD2L, PDCL, PDCL3, PDE4D, PDE4DIP, PDGFRA, PDHB, PDHX, PDK1, PDLIM1, PDLIM2, PDSS1, PDSS2, PDXK, PEF1, PEPD, PER1, PEX12, PEX2, PEX3, PFDN6, PFKFB1, PGGT1B, PGK1, PGM2, PGPEP1, PHC3, PHGDH, PHLDA3, PHLPP2, PHOSPHO2, PHOX2B, PHYKPL, PIAS1, PIGA, PIGC, PIGG, PIGK, PIGU, PIGW, PIGX, PIN4, PINK1, PIP4K2A, PIP5K1A, PKN3, PLAA, PLCXD2, PLIN2, PLK4, PLOD3, PLPBP, PLPP2, PLRG1, PLVAP, PML, PMM2, PMPCB, PMS1, PNO1, PNPT1, POC1A, POLB, POLK, POLR1E, POLR1H, POLR2B, POLR2G, POP4, POU5F2, PPIH, PPIL2, PPIL3, PPIL4, PPIL6, PPIP5K2, PPM1D, PPME1, PPOX, PPP1CB, PPP1R11, PPP1R12A, PPP1R15A, PPP1R3B, PPP2CA, PPP2R5C, PPP4R3B, PPP6C, PPT1, PQBP1, PRAMEF8, PRC1, PRDX3, PRELID1, PRELID3B, PRG4, PRICKLE1, PRIM1, PRKAB2, PRKAG1, PRL, PRPF18, PRPF38A, PRPF39, PRR14L, PRUNE1, PSD3, PSMA1, PSMA4, PSMA5, PSMA6, PSMB1, PSMB11, PSMB2, PSMB4, PSMB5, PSMB6, PSMB7, PSMC2, PSMC3, PSMC6, PSMD1, PSMD12, PSMD14, PSMD5, PSMD6, PSMD9, PSMF1, PTCD3, PTER, PTGES3L, PTGR1, PTGR3, PTPN2, PTRH1, PUM2, PURG, PUS10, PVR, PWWP3B, PXDC1, PYGB, PYM1, PYROXD1, PYURF, QDPR, QPCT, QRSL1, QSOX1, RAB18, RAB29, RAB2A, RAB30, RAB32, RAB33B, RAB3GAP2, RAB8A, RABEP1, RABEPK, RABGAP1, RABGEF1, RABL3, RAD18, RAD51D, RADIL, RALB, RALGDS, RANGRF, RAP1A, RARS1, RASSF1, RASSF3, RB1CC1, RBBP7, RBBP8, RBBP9, RBL2, RBM25, RBM3, RBM34, RBM38, RBM41, RBM48, RBM7, RBX1, RC3H2, RCHY1, RCN3, RD3, RDH11, REEP5, RELT, REM2, RFESD, RGS14, RHOD, RHOT1, RICTOR, RILPL2, RIOK2, RIPK2, RMDN2, RMND5B, RNF114, RNF125, RNF13, RNF135, RNF14, RNF146, RNF185, RNF19A, RNF2, RNF34, RNF4, RNFT1, RNFT2, RNMT, RNPC3, ROBO2, RORA, ROS1, RP9, RPF1, RPL10, RPL15, RPL3, RPL4, RPL5, RPL6, RPL7, RPL7A, RPN1, RPP14, RPP40, RPS6KB1, RRAGC, RRP15, RSBN1L, RSRC2, RSU1, RTF2, SAMD4A, SAR1B, SARAF, SAV1, SAXO2, SBNO1, SC5D, SCAI, SCFD1, SCFD2, SCNM1, SCPEP1, SCRN3, SCYL2, SDC2, SDCBP, SDF4, SDHA, SDHAF2, SDHB, SDHC, SDHD, SEC13, SEC16B, SELENOP, SENP8, SEPSECS, SERINC1, SERP1, SERPINC1, SERTAD1, SESN2, SETD1B, SETD7, SETMAR, SFXN4, SGMS1, SGO1, SH3YL1, SHARPIN, SHC1, SHC3, SHCBP1, SHISA3, SHMT1, SIN3B, SINHCAF, SIRT4, SKIC3, SKIC8, SKP1, SLC10A3, SLC17A7, SLC18A2, SLC19A2, SLC1A5, SLC20A1, SLC25A10, SLC25A14, SLC25A15, SLC25A16, SLC25A17, SLC25A19, SLC25A20, SLC25A3, SLC25A32, SLC25A40, SLC25A44, SLC25A46, SLC25A5, SLC29A2, SLC30A7, SLC35A1, SLC35A3, SLC35B4, SLC35C1, SLC35D4, SLC38A6, SLC38A7, SLC39A14, SLC3A2, SLC43A3, SLC47A1, SLC5A2, SLC66A2, SLC6A15, SLC7A11, SLF1, SLMAP, SLU7, SMC2, SMC4, SMIM15, SMIM7, SMPDL3A, SMPDL3B, SMTN, SMU1, SMYD2, SMYD3, SNAP23, SNAP25, SNRPB2, SNU13, SNX15, SNX27, SNX30, SNX4, SNX5, SOCS3, SOCS4, SOCS7, SOD3, SP1, SPACA1, SPACA6, SPAG7, SPATA24, SPCS2, SPDEF, SPDL1, SPRED2, SPRY4, SPRYD4, SPRYD7, SRFBP1, SRGAP1, SRI, SRP72, SRPK1, SSBP4, SSMEM1, SSNA1, SSR2, SSR3, ST3GAL1, ST7L, STAMBP, STAR, STAT5A, STAT6, STEAP1, STK3, STK4, STKLD1, STRA6, STRN3, STT3A, STX11, STX12, SUCLA2, SUCLG1, SUCLG2, SUMF2, SUMO1, SUMO3, SUPV3L1, SURF1, SURF2, SYF2, SYNE4, SYNJ2BP, SYNPO2, SYNPR, SZRD1, TAF13, TAF1B, TAF4B, TAF9B, TAGLN, TANK, TARS2, TAX1BP1, TAX1BP3, TBC1D31, TBCA, TBCCD1, TBCE, TBP, TCAF2, TCEAL8, TCP1, TDP2, TEAD3, TEFM, TEN1, TERT, TEX2, TEX30, TFAM, TFB2M, TGDS, TGFBR2, TH, THOC1, THOC6, THYN1, TIMM10, TIMM21, TIMM22, TIMM23, TINF2, TIPRL, TLCD3A, TM2D2, TM6SF2, TM9SF1, TM9SF2, TMA16, TMCC1, TMED10, TMED5, TMEM11, TMEM126B, TMEM167A, TMEM168, TMEM17, TMEM245, TMEM263, TMEM33, TMEM39A, TMEM41B, TMEM59, TMEM68, TMEM87B, TMEM97, TMIE, TMOD3, TMX1, TMX2, TMX3, TNFRSF1A, TNNC2, TNPO3, TNS1, TNS4, TOB1, TOE1, TOLLIP, TOMM34, TOMM5, TOP1MT, TOP3B, TOPORS, TOR1AIP1, TOR1AIP2, TOR2A, TPD52L2, TPI1, TPM1, TPM2, TPMT, TPP1, TPPP, TRAF3IP2, TRAP1, TRAPPC12, TRAPPC13, TRAPPC2, TRAPPC3, TRAPPC6B, TREX1, TRIM23, TRIP4, TRIT1, TRMT10B, TRMT11, TRMT5, TRNAU1AP, TRPC3, TRUB1, TSC22D1, TSC22D3, TSNAXIP1, TSPAN14, TSPAN31, TSR1, TSTD1, TSTD3P, TTC1, TTC19, TTC32, TTC33, TTC4, TTC5, TTK, TUBD1, TUBGCP5, TXLNG, TXNDC9, TXNIP, TYW5, U2SURP, UBA3, UBA7, UBAP1L, UBASH3B, UBC, UBE2B, UBE2D3, UBE2E1, UBE2L6, UBE2U, UBE2W, UBE3A, UBLCP1, UBXN10, UEVLD, UFSP2, UPF2, UQCRC1, UQCRC2, UQCRFS1, URGCP, URM1, UROD, USE1, USP1, USP15, USP2, USP38, UTP15, UTP18, UTP23, UTP3, VAMP2, VASP, VDAC3, VEPH1, VMA21, VNN1, VPS11, VPS13D, VPS16, VPS26C, VPS50, VRK3, VTA1, VWA1, WDR12, WDR20, WDR26, WDR3, WDR43, WDR73, WDR75, XIAP, XKR8, XPNPEP3, XPO1, XPO4, XRCC5, XRCC6, YAE1, YIPF1, YIPF5, YIPF6, YJU2, YME1L1, YOD1, YPEL2, YPEL4, ZBTB11, ZCCHC10, ZCCHC17, ZCCHC9, ZDHHC15, ZDHHC24, ZFAND2A, ZFP36L2, ZFP57, ZFP62, ZFP64, ZFR, ZFX, ZGLP1, ZMAT2, ZMAT5, ZMPSTE24, ZMYM5, ZNF148, ZNF235, ZNF431, ZNRD2, ZSWIM7, ZUP1, ZWILCH, ZWINT
Column: pnas.2212578120.sd16.xlsx-expression_of_c9-GENE
Caption: Dataset S16 (XLSX)  Click here for additional data file

Genes (445): ALX3, ARGFX, ARNT2, ASCL1, ATF2, ATF4, ATF6, ATOH7, BACH1, BARX1, BARX2, BATF, BATF3, BCL6, BCL6B, BHLHE22, BHLHE23, BHLHE41, BSX, CEBPA, CEBPB, CEBPD, CEBPE, CENPB, CLOCK, CREB1, CREB3L1, CTCF, CTCFL, DLX5, DLX6, DMRT3, DRGX, DUX4, DUXA, E2F3, E2F6, E2F8, EBF1, EBF3, EGR1, EGR2, EGR3, EGR4, EHF, ELF1, ELF3, ELK4, EMX1, EMX2, EN1, EN2, ERF, ERG, ESR1, ESR2, ESRRA, ESX1, ETS1, ETV1, ETV2, ETV3, ETV4, ETV5, EVX1, EVX2, FERD3L, FEV, FIGLA, FLI1, FOS, FOSL2, FOXA1, FOXA2, FOXA3, FOXB1, FOXC1, FOXC2, FOXD2, FOXE1, FOXF2, FOXG1, FOXH1, FOXI1, FOXK1, FOXK2, FOXL1, FOXO4, FOXO6, FOXP1, FOXP2, FOXP3, GABPA, GATA2, GATA4, GATA6, GBX1, GBX2, GCM1, GFI1, GLI2, GLI3, GLIS1, GLIS2, GRHL2, GSC, GSC2, GSX1, GSX2, HAND2, HES1, HES2, HES5, HES7, HESX1, HEY1, HEY2, HIC2, HIF1A, HLF, HLTF, HMBOX1, HNF1A, HNF1B, HNF4A, HNF4G, HOXA1, HOXA13, HOXA2, HOXA4, HOXA5, HOXA6, HOXA7, HOXB13, HOXB2, HOXB3, HOXB4, HOXB5, HOXB6, HOXB7, HOXB8, HOXC10, HOXC13, HOXC4, HOXC8, HOXD3, HOXD4, HOXD8, HSF1, HSF2, HSF4, IKZF1, INSM1, IRF1, IRF3, IRF4, IRF5, IRF7, IRF8, IRF9, ISL2, ISX, KLF10, KLF11, KLF13, KLF14, KLF15, KLF16, KLF17, KLF2, KLF3, KLF4, KLF5, KLF6, KLF9, LBX1, LBX2, LEF1, LHX1, LHX2, LHX5, LHX6, LHX9, LIN54, LMX1A, LMX1B, MAF, MAFA, MAFF, MAFG, MAFK, MAX, MAZ, MEF2A, MEF2B, MEF2C, MEF2D, MEIS1, MEIS2, MEIS3, MEOX1, MEOX2, MGA, MIXL1, MNT, MNX1, MSANTD3, MSC, MSGN1, MSX1, MSX2, MXI1, MYB, MYC, MYCN, MYF5, MYF6, MYOD1, MYOG, MZF1, NEUROD1, NEUROD2, NEUROG1, NEUROG2, NFAT5, NFATC1, NFATC2, NFATC3, NFATC4, NFE2L1, NFIA, NFIB, NFIL3, NFIX, NFKB1, NFKB2, NFYA, NFYB, NFYC, NHLH1, NHLH2, NKX2-2, NKX2-3, NKX2-5, NKX2-8, NKX6-1, NKX6-2, NKX6-3, NOTO, NR1D1, NR1D2, NR1I2, NR1I3, NR2C1, NR2C2, NR2F1, NR2F2, NR4A1, NR4A2, NR5A1, NR6A1, NRL, OLIG1, OLIG2, OLIG3, ONECUT1, ONECUT3, OSR1, OSR2, OTX2, PAX3, PAX4, PAX7, PAX9, PBX1, PBX2, PBX3, PDX1, PHOX2A, PHOX2B, PITX1, PKNOX1, PKNOX2, PLAG1, PLAGL2, POU1F1, POU2F1, POU2F2, POU2F3, POU3F1, POU3F2, POU3F3, POU3F4, POU4F1, POU4F2, POU4F3, POU5F1, POU5F1B, POU6F1, POU6F2, PPARG, PRDM1, PRDM4, PROP1, PROX1, PRRX1, PRRX2, RARA, RAX, RAX2, RBPJ, REL, RELA, RELB, REST, RFX1, RFX2, RFX3, RFX4, RFX5, RFX7, RORA, RORB, RORC, RREB1, RUNX1, RUNX2, RUNX3, RXRB, SCRT1, SCRT2, SHOX, SIX1, SIX2, SMAD3, SMAD5, SNAI1, SNAI2, SNAI3, SOHLH2, SOX10, SOX15, SOX4, SP1, SP2, SP3, SP4, SP8, SP9, SPDEF, SPI1, SPIB, SPIC, SREBF1, SREBF2, SRF, SRY, STAT1, STAT3, TBX1, TBX15, TBX18, TBX2, TBX20, TBX3, TBX4, TBX5, TBX6, TCF3, TCF4, TCF7, TCF7L1, TCF7L2, TCFL5, TEAD1, TEAD2, TEAD3, TEAD4, TFAP2A, TFAP2B, TFAP2C, TFAP2E, TFAP4, TFE3, TFEB, TFEC, TGIF1, TGIF2, TGIF2LX, TGIF2LY, THAP1, THAP11, TLX2, TP53, TP73, TWIST1, UNCX, USF1, USF2, VAX1, VAX2, VDR, VENTX, VEZF1, VSX1, VSX2, ZBTB12, ZBTB14, ZBTB18, ZBTB26, ZBTB6, ZBTB7A, ZEB1, ZFP42, ZFP57, ZIC1, ZIC3, ZIC4, ZIC5, ZKSCAN1, ZKSCAN5, ZNF135, ZNF136, ZNF140, ZNF143, ZNF148, ZNF16, ZNF24, ZNF263, ZNF282, ZNF317, ZNF341, ZNF354C, ZNF382, ZNF384, ZNF410, ZNF449, ZNF460, ZNF528, ZNF652, ZNF682, ZNF684, ZNF740, ZNF75D, ZSCAN4
Column: pnas.2212578120.sd06.xlsx-Motif_vAll_comparedtoAE-Unnamed_2
Caption: Dataset S06 (XLSX)  Click here for additional data file

Genes (450): ALX3, ARGFX, ARNT2, ASCL1, ATF2, ATF4, ATF6, ATOH7, BACH1, BARX1, BARX2, BATF, BATF3, BCL6, BCL6B, BHLHE22, BHLHE23, BHLHE41, BSX, CEBPA, CEBPD, CENPB, CLOCK, CREB1, CREB3L1, CTCF, CTCFL, DLX5, DLX6, DMRT3, DRGX, DUX4, DUXA, E2F3, E2F6, E2F8, EBF1, EBF3, EGR1, EGR2, EGR3, EGR4, EHF, ELF1, ELF3, ELK4, EMX1, EMX2, EN1, EN2, ERF, ERG, ESR1, ESR2, ESRRA, ESX1, ETS1, ETV1, ETV2, ETV3, ETV4, ETV5, EVX1, EVX2, FERD3L, FEV, FIGLA, FLI1, FOS, FOSL2, FOXA1, FOXA2, FOXA3, FOXB1, FOXC1, FOXC2, FOXD2, FOXE1, FOXF2, FOXG1, FOXH1, FOXI1, FOXK1, FOXK2, FOXL1, FOXO4, FOXO6, FOXP1, FOXP2, FOXP3, GABPA, GATA2, GATA4, GATA6, GBX1, GBX2, GCM1, GFI1, GLI2, GLI3, GLIS1, GLIS2, GRHL1, GRHL2, GSC, GSC2, GSX1, GSX2, HAND2, HES1, HES2, HES5, HES7, HESX1, HEY1, HEY2, HIC2, HIF1A, HINFP, HLF, HLTF, HMBOX1, HNF1A, HNF1B, HNF4A, HNF4G, HOXA1, HOXA13, HOXA2, HOXA4, HOXA5, HOXA6, HOXA7, HOXB13, HOXB2, HOXB3, HOXB4, HOXB5, HOXB6, HOXB7, HOXB8, HOXC10, HOXC13, HOXC4, HOXC8, HOXD3, HOXD4, HOXD8, HSF1, HSF2, HSF4, IKZF1, INSM1, IRF1, IRF3, IRF4, IRF5, IRF7, IRF8, IRF9, ISL2, ISX, KLF10, KLF11, KLF13, KLF14, KLF15, KLF16, KLF17, KLF2, KLF3, KLF4, KLF5, KLF6, KLF9, LBX1, LBX2, LEF1, LHX1, LHX2, LHX5, LHX6, LHX9, LIN54, LMX1A, LMX1B, MAF, MAFA, MAFF, MAFG, MAFK, MAX, MAZ, MEF2A, MEF2B, MEF2C, MEF2D, MEIS1, MEIS2, MEIS3, MEOX1, MEOX2, MGA, MIXL1, MNT, MNX1, MSANTD3, MSC, MSGN1, MSX1, MSX2, MXI1, MYB, MYC, MYCN, MYF5, MYF6, MYOD1, MYOG, MZF1, NEUROD1, NEUROD2, NEUROG1, NEUROG2, NFAT5, NFATC1, NFATC2, NFATC3, NFATC4, NFE2L1, NFIA, NFIB, NFIL3, NFIX, NFKB1, NFKB2, NFYA, NFYB, NFYC, NHLH1, NHLH2, NKX2-2, NKX2-3, NKX2-5, NKX2-8, NKX6-1, NKX6-2, NKX6-3, NOTO, NR1D1, NR1D2, NR1I2, NR1I3, NR2C1, NR2C2, NR2F1, NR2F2, NR4A1, NR4A2, NR5A1, NR6A1, NRF1, NRL, OLIG1, OLIG2, OLIG3, ONECUT1, ONECUT3, OSR1, OSR2, OTX2, PAX3, PAX4, PAX5, PAX7, PAX9, PBX1, PBX2, PBX3, PDX1, PHOX2A, PHOX2B, PITX1, PKNOX1, PKNOX2, PLAG1, PLAGL2, POU1F1, POU2F1, POU2F2, POU2F3, POU3F1, POU3F2, POU3F3, POU3F4, POU4F1, POU4F2, POU4F3, POU5F1, POU5F1B, POU6F1, POU6F2, PPARD, PPARG, PRDM1, PRDM4, PROP1, PROX1, PRRX1, PRRX2, RARA, RAX, RAX2, RBPJ, REL, RELA, RELB, REST, RFX1, RFX2, RFX3, RFX4, RFX5, RFX7, RORA, RORB, RORC, RREB1, RUNX1, RUNX2, RUNX3, RXRB, SCRT1, SCRT2, SHOX, SIX1, SIX2, SMAD3, SMAD5, SNAI1, SNAI2, SNAI3, SOHLH2, SOX10, SOX15, SOX4, SP1, SP2, SP3, SP4, SP8, SP9, SPI1, SPIB, SPIC, SREBF1, SREBF2, SRF, SRY, STAT1, STAT3, TBX1, TBX15, TBX18, TBX2, TBX20, TBX3, TBX4, TBX5, TBX6, TCF3, TCF4, TCF7, TCF7L1, TCF7L2, TCFL5, TEAD1, TEAD2, TEAD3, TEAD4, TFAP2A, TFAP2B, TFAP2C, TFAP2E, TFAP4, TFCP2, TFDP1, TFE3, TFEB, TFEC, TGIF1, TGIF2, TGIF2LX, TGIF2LY, THAP1, THAP11, THRB, TLX2, TP53, TP73, TWIST1, UNCX, USF1, USF2, VAX1, VAX2, VDR, VENTX, VEZF1, VSX1, VSX2, ZBTB12, ZBTB14, ZBTB18, ZBTB26, ZBTB6, ZBTB7A, ZEB1, ZFP42, ZFP57, ZIC1, ZIC3, ZIC4, ZIC5, ZKSCAN1, ZKSCAN5, ZNF135, ZNF136, ZNF140, ZNF143, ZNF148, ZNF16, ZNF24, ZNF263, ZNF282, ZNF317, ZNF341, ZNF354C, ZNF382, ZNF384, ZNF410, ZNF449, ZNF460, ZNF528, ZNF652, ZNF682, ZNF684, ZNF740, ZNF75D, ZSCAN4
Column: pnas.2212578120.sd06.xlsx-Motifs_vAll_comparedtoE8_25pmNC-Unnamed_2
Caption: Dataset S06 (XLSX)  Click here for additional data file

Genes (510): ALX3, ARGFX, ARNT2, ASCL1, ATF2, ATF4, ATF6, ATF7, ATOH7, BACH1, BARX1, BARX2, BATF, BATF3, BCL6, BCL6B, BHLHE22, BHLHE23, BHLHE41, BSX, CDX1, CDX2, CEBPA, CEBPD, CEBPE, CENPB, CLOCK, CREB1, CREB3L1, CREB3L4, CREM, CTCF, CTCFL, CUX1, CUX2, DBP, DLX5, DLX6, DMRT3, DRGX, DUX4, DUXA, E2F1, E2F2, E2F3, E2F4, E2F6, E2F7, E2F8, EBF1, EBF3, EGR1, EGR2, EGR3, EGR4, EHF, ELF1, ELF2, ELF3, ELF4, ELF5, ELK1, ELK3, ELK4, EMX1, EMX2, EN1, EN2, ERF, ERG, ESR1, ESR2, ESRRA, ESRRB, ESX1, ETS1, ETS2, ETV1, ETV2, ETV3, ETV4, ETV5, ETV6, EVX1, EVX2, FERD3L, FEV, FIGLA, FLI1, FOS, FOSL1, FOSL2, FOXA1, FOXA2, FOXA3, FOXB1, FOXC1, FOXC2, FOXD1, FOXD2, FOXE1, FOXF2, FOXG1, FOXH1, FOXI1, FOXK1, FOXK2, FOXL1, FOXN3, FOXO3, FOXO4, FOXO6, FOXP1, FOXP2, FOXP3, GABPA, GATA2, GATA4, GATA5, GATA6, GBX1, GBX2, GCM1, GFI1, GLI2, GLI3, GLIS1, GLIS2, GLIS3, GMEB2, GRHL1, GRHL2, GSC, GSC2, GSX1, GSX2, HAND2, HES1, HES2, HES5, HES7, HESX1, HEY1, HEY2, HIC2, HIF1A, HINFP, HLF, HLTF, HMBOX1, HNF1A, HNF1B, HNF4A, HNF4G, HOXA1, HOXA10, HOXA13, HOXA2, HOXA4, HOXA5, HOXA6, HOXA7, HOXB13, HOXB2, HOXB3, HOXB4, HOXB5, HOXB6, HOXB7, HOXB8, HOXB9, HOXC10, HOXC11, HOXC12, HOXC13, HOXC4, HOXC8, HOXC9, HOXD10, HOXD11, HOXD12, HOXD3, HOXD4, HOXD8, HSF1, HSF2, HSF4, IKZF1, INSM1, IRF1, IRF2, IRF3, IRF4, IRF5, IRF7, IRF8, IRF9, ISL2, ISX, JDP2, JUN, JUNB, JUND, KLF10, KLF11, KLF13, KLF14, KLF15, KLF16, KLF17, KLF2, KLF3, KLF4, KLF5, KLF6, KLF9, LBX1, LBX2, LEF1, LHX1, LHX2, LHX5, LHX6, LHX9, LIN54, LMX1A, LMX1B, MAF, MAFA, MAFF, MAFG, MAFK, MAX, MAZ, MEF2A, MEF2B, MEF2C, MEF2D, MEIS1, MEIS2, MEIS3, MEOX1, MEOX2, MGA, MIXL1, MNT, MNX1, MSANTD3, MSC, MSGN1, MSX1, MSX2, MXI1, MYB, MYBL1, MYC, MYCN, MYF5, MYF6, MYOD1, MYOG, MZF1, NEUROD1, NEUROD2, NEUROG1, NEUROG2, NFAT5, NFATC1, NFATC2, NFATC3, NFATC4, NFE2L1, NFIA, NFIB, NFIC, NFIL3, NFIX, NFKB1, NFKB2, NFYA, NFYB, NFYC, NHLH1, NHLH2, NKX2-2, NKX2-3, NKX2-5, NKX2-8, NKX6-1, NKX6-2, NKX6-3, NOTO, NR1D1, NR1D2, NR1I2, NR1I3, NR2C1, NR2C2, NR2F1, NR2F2, NR4A1, NR4A2, NR5A1, NR6A1, NRF1, NRL, OLIG1, OLIG2, OLIG3, ONECUT1, ONECUT2, ONECUT3, OSR1, OSR2, OTX2, PAX1, PAX3, PAX4, PAX5, PAX6, PAX7, PAX9, PBX1, PBX2, PBX3, PDX1, PHOX2A, PHOX2B, PITX1, PKNOX1, PKNOX2, PLAG1, PLAGL2, POU1F1, POU2F1, POU2F2, POU2F3, POU3F1, POU3F2, POU3F3, POU3F4, POU4F1, POU4F2, POU4F3, POU5F1, POU5F1B, POU6F1, POU6F2, PPARD, PPARG, PRDM1, PRDM4, PROP1, PROX1, PRRX1, PRRX2, RARA, RAX, RAX2, RBPJ, REL, RELA, RELB, REST, RFX1, RFX2, RFX3, RFX4, RFX5, RFX7, RORA, RORB, RORC, RREB1, RUNX1, RUNX2, RUNX3, RXRB, RXRG, SCRT1, SCRT2, SHOX, SIX1, SIX2, SMAD3, SMAD5, SNAI1, SNAI2, SNAI3, SOHLH2, SOX10, SOX15, SOX21, SOX4, SP1, SP2, SP3, SP4, SP8, SP9, SPDEF, SPI1, SPIB, SPIC, SREBF1, SREBF2, SRF, SRY, STAT1, STAT3, TBP, TBR1, TBX1, TBX15, TBX18, TBX2, TBX20, TBX3, TBX4, TBX5, TBX6, TBXT, TCF3, TCF4, TCF7, TCF7L1, TCF7L2, TCFL5, TEAD1, TEAD2, TEAD3, TEAD4, TEF, TFAP2A, TFAP2B, TFAP2C, TFAP2E, TFAP4, TFDP1, TFE3, TFEB, TFEC, TGIF1, TGIF2, TGIF2LX, TGIF2LY, THAP1, THAP11, THRB, TLX2, TP53, TP73, TWIST1, UNCX, USF1, USF2, VAX1, VAX2, VDR, VENTX, VEZF1, VSX1, VSX2, YY1, YY2, ZBED1, ZBTB12, ZBTB14, ZBTB18, ZBTB26, ZBTB32, ZBTB33, ZBTB6, ZBTB7A, ZBTB7B, ZBTB7C, ZEB1, ZFP42, ZFP57, ZIC1, ZIC3, ZIC4, ZIC5, ZKSCAN1, ZKSCAN5, ZNF135, ZNF136, ZNF140, ZNF143, ZNF148, ZNF16, ZNF24, ZNF263, ZNF274, ZNF282, ZNF317, ZNF341, ZNF354C, ZNF382, ZNF384, ZNF410, ZNF449, ZNF460, ZNF528, ZNF652, ZNF682, ZNF684, ZNF740, ZNF75D, ZSCAN4
Column: pnas.2212578120.sd06.xlsx-Motifs_vAll_comparedtoE8_5pmNCC-Unnamed_2
Caption: Dataset S06 (XLSX)  Click here for additional data file

Genes (469): ALX3, ARGFX, ARNT2, ASCL1, ATF2, ATF4, ATF6, ATOH7, BACH1, BACH2, BARX1, BARX2, BATF, BATF3, BCL6, BCL6B, BHLHE22, BHLHE23, BHLHE41, BSX, CEBPA, CEBPD, CENPB, CLOCK, CREB1, CREB3L1, CTCF, CTCFL, DLX5, DLX6, DMRT3, DRGX, DUX4, DUXA, E2F3, E2F6, E2F8, EBF1, EBF3, EGR1, EGR2, EGR3, EGR4, EHF, ELF1, ELF3, ELF5, ELK4, EMX1, EMX2, EN1, EN2, ERF, ERG, ESR1, ESR2, ESRRA, ESRRB, ESX1, ETS1, ETV1, ETV2, ETV3, ETV4, ETV5, ETV6, EVX1, EVX2, FERD3L, FEV, FIGLA, FLI1, FOS, FOSL1, FOSL2, FOXA1, FOXA2, FOXA3, FOXB1, FOXC1, FOXC2, FOXD2, FOXE1, FOXF2, FOXG1, FOXH1, FOXI1, FOXK1, FOXK2, FOXL1, FOXN3, FOXO4, FOXO6, FOXP1, FOXP2, FOXP3, GABPA, GATA2, GATA4, GATA6, GBX1, GBX2, GCM1, GFI1, GLI2, GLI3, GLIS1, GLIS2, GRHL2, GSC, GSC2, GSX1, GSX2, HAND2, HES1, HES2, HES5, HES7, HESX1, HEY1, HEY2, HIC2, HIF1A, HLF, HLTF, HMBOX1, HNF1A, HNF1B, HNF4A, HNF4G, HOXA1, HOXA13, HOXA2, HOXA4, HOXA5, HOXA6, HOXA7, HOXB13, HOXB2, HOXB3, HOXB4, HOXB5, HOXB6, HOXB7, HOXB8, HOXC10, HOXC13, HOXC4, HOXC8, HOXD13, HOXD3, HOXD4, HOXD8, HSF1, HSF2, HSF4, IKZF1, INSM1, IRF1, IRF3, IRF4, IRF5, IRF7, IRF8, IRF9, ISL2, ISX, JDP2, JUN, JUNB, JUND, KLF10, KLF11, KLF13, KLF14, KLF15, KLF16, KLF17, KLF2, KLF3, KLF4, KLF5, KLF6, KLF9, LBX1, LBX2, LEF1, LHX1, LHX2, LHX5, LHX6, LHX9, LIN54, LMX1A, LMX1B, MAF, MAFA, MAFF, MAFG, MAFK, MAX, MAZ, MEF2A, MEF2B, MEF2C, MEF2D, MEIS1, MEIS2, MEIS3, MEOX1, MEOX2, MGA, MIXL1, MNT, MNX1, MSANTD3, MSC, MSGN1, MSX1, MSX2, MXI1, MYB, MYC, MYCN, MYF5, MYF6, MYOD1, MYOG, MZF1, NEUROD1, NEUROD2, NEUROG1, NEUROG2, NFAT5, NFATC1, NFATC2, NFATC3, NFATC4, NFE2, NFE2L1, NFIA, NFIB, NFIL3, NFIX, NFKB1, NFKB2, NFYA, NFYB, NFYC, NHLH1, NHLH2, NKX2-2, NKX2-3, NKX2-5, NKX2-8, NKX6-1, NKX6-2, NKX6-3, NOTO, NR1D1, NR1D2, NR1H4, NR1I2, NR1I3, NR2C1, NR2C2, NR2F1, NR2F2, NR3C1, NR3C2, NR4A1, NR4A2, NR5A1, NR6A1, NRL, OLIG1, OLIG2, OLIG3, ONECUT1, ONECUT3, OSR1, OSR2, OTX2, PAX3, PAX4, PAX7, PAX9, PBX1, PBX2, PBX3, PDX1, PHOX2A, PHOX2B, PITX1, PKNOX1, PKNOX2, PLAG1, PLAGL2, POU1F1, POU2F1, POU2F2, POU2F3, POU3F1, POU3F2, POU3F3, POU3F4, POU4F1, POU4F2, POU4F3, POU5F1, POU5F1B, POU6F1, POU6F2, PPARD, PPARG, PRDM1, PRDM4, PROP1, PROX1, PRRX1, PRRX2, RARA, RAX, RAX2, RBPJ, REL, RELA, RELB, REST, RFX1, RFX2, RFX3, RFX4, RFX5, RFX7, RORA, RORB, RORC, RREB1, RUNX1, RUNX2, RUNX3, RXRB, RXRG, SCRT1, SCRT2, SHOX, SIX1, SIX2, SMAD3, SMAD5, SNAI1, SNAI2, SNAI3, SOHLH2, SOX10, SOX12, SOX13, SOX14, SOX15, SOX18, SOX2, SOX21, SOX4, SOX8, SOX9, SP1, SP2, SP3, SP4, SP8, SP9, SPI1, SPIB, SPIC, SREBF1, SREBF2, SRF, SRY, STAT1, STAT3, TBX1, TBX15, TBX18, TBX2, TBX20, TBX3, TBX4, TBX5, TBX6, TCF3, TCF4, TCF7, TCF7L1, TCF7L2, TCFL5, TEAD1, TEAD2, TEAD3, TEAD4, TFAP2A, TFAP2B, TFAP2C, TFAP2E, TFAP4, TFE3, TFEB, TFEC, TGIF1, TGIF2, TGIF2LX, TGIF2LY, THAP1, THAP11, THRB, TLX2, TP53, TP73, TWIST1, UNCX, USF1, USF2, VAX1, VAX2, VDR, VENTX, VEZF1, VSX1, VSX2, ZBTB12, ZBTB14, ZBTB18, ZBTB26, ZBTB32, ZBTB6, ZBTB7A, ZEB1, ZFP42, ZFP57, ZIC1, ZIC3, ZIC4, ZIC5, ZKSCAN1, ZKSCAN5, ZNF135, ZNF136, ZNF140, ZNF143, ZNF148, ZNF16, ZNF24, ZNF263, ZNF282, ZNF317, ZNF341, ZNF354C, ZNF382, ZNF384, ZNF410, ZNF449, ZNF460, ZNF528, ZNF652, ZNF682, ZNF684, ZNF740, ZNF75D, ZSCAN4
Column: pnas.2212578120.sd06.xlsx-Motifs_vAll_comparedtoE8_5mNCC-Unnamed_2
Caption: Dataset S06 (XLSX)  Click here for additional data file

Paper: PMC9963983 (part 3 of 4)
